Source: Rummagene, which extracts columns of genes from supplementary tables. Genes are given as human symbols even where the study used another organism, and not in the table's order.

Genes (8): C12orf57, C2, C3, C4A, C5, C6, C9, SUPT20H
Column: ijms-25-13329.nxml-Table_1-Human_Subunit

Paper: PMC11728246
